Paper: PMC5945586
Source: Rummagene, which extracts columns of genes from supplementary tables. Genes are given as human symbols even where the study used another organism, and not in the table's order.

Column: 41439_2018_4_MOESM2_ESM.xlsx-SameHeteroMutation_319-Genes
Caption: these variants, 319 were common to both the mother and the newborn (Supplementary Table **S2**)  Supplementary Table S2
Genes (284): ABCA10 ABCA9 ABCB4 ACADM ACSBG2 ADAM10 ADAMTS16 ADAMTS8 ADARB2 ADRB1 AIFM3 AKAP6 ALOXE3 ANKS3 AOX1 APOE ARHGAP31 ARID5A ART4 ARVCF ASAP3 ASB10 ATP6V1B1 ATP8B1 AURKB BAZ2B BIK BIRC6 BTBD8 BTG2 C11orf71 C1S C7orf57 CACNA1E CACNA1I CACNB3 CALHM1 CAPN12 CCDC188 CD6 CDC25B CDC42BPA CDH13 CDK5RAP1 CEACAM7 CENPK CEP89 CES5A CHPT1 CLSTN2 CMYA5 CNDP2 CNGB1 CNOT3 COBL COBLL1 COL6A3 COL6A5 COL6A6 COLGALT2 COQ6 CPLANE1 CPVL CPZ CRISPLD1 CROT CSDE1 CSMD2 CST9 CYB5D2 CYB5R4 CZIB DDX20 DNAH11 DNAH17 DNMT1 DPY19L4 DTNA E2F7 ECM2 EFCAB5 EMC10 EML6 EPCAM EPHA3 ERCC6L2 ERN1 ESCO2 ESRP2 ETFBKMT EXO1 FAAP24 FAM120AOS FASTKD1 FBF1 FBN1 FBP2 FBXL8 FBXO43 FCGBP FGD2 FGD3 FGF21 FLRT1 FOXK2 FUT4 FUT8 FXYD3 GALNT14 GALNT7 GATAD2A GDF11 GFPT2 GLMP GPHN GPR78 GRAMD2B HAP1 HDLBP HELZ2 HLA-E HLA-F HSPA13 IFNA21 IFNAR2 IGSF10 IL17RA INF2 IPPK IQSEC1 IRS1 KATNIP KICS2 KIF16B KLLN KMT2D KNG1 KRT3 LARGE2 LEMD3 LRRC8C LRRIQ3 MACF1 MADD MAP1B MAPKBP1 MARCO MASP1 MAST2 MCEE MCOLN3 MED15 MEFV MELK MELTF MET MGAT4B MICU3 MITF MKLN1 MKRN3 MPP2 MRPL1 MRPL16 MRPS12 MRRF MTRF1L MX2 MYBPC2 MYEOV MYH7B MYO18B NBEAL1 NCCRP1 NCKAP5 NDC80 NDUFB7 NEIL2 NOL8 NOX5 NPAT NPBWR2 NPHS1 NPRL3 NSUN5 NUGGC NUP210L NUP214 OPA1 OR10G3 OR1G1 OR2F2 OR6N2 PALD1 PCDH15 PDCD7 PDE4D PDE4DIP PGBD2 PIK3R2 PIP5K1B PKD1L2 PKHD1L1 PLA2G4F PLAGL1 PLCH2 PLOD1 POPDC2 PPL PPP1R26 PRKDC PSD4 PSORS1C2 PTER PYCR1 QRICH2 RALGDS RLIG1 RNF123 RPGRIP1 RPS6KA1 RSAD2 RUBCN RUNX1T1 SACK1E SCLY SDK2 SDR39U1 SEC16A SERINC4 SERPINA9 SESN2 SFT2D1 SIDT2 SLC12A3 SLC22A8 SLC6A2 SNAPC3 SORBS2 SORCS3 SPTB SSBP4 SSUH2 STAU2 TACC3 TANC1 TAS1R1 TBC1D10C TCF20 TESMIN TFAP2A TFEB TMC4 TMEM54 TMPRSS4 TNRC6C TRAPPC11 TRPA1 TSC1 TTN TUBGCP6 UGT2B10 ULK1 UNC13D USF3 USP20 USP4 VEPH1 VWA2 WASHC4 WWOX ZBTB25 ZDBF2 ZNF222 ZNF28 ZNF318 ZNF462 ZNF484 ZNF500 ZNF536 ZNF638 ZNF662 ZNF846 ZNF879
